Paper: PMC10086746
Gene lists read by software from the paper's tables and supplementary files (Rummagene). Names were converted to human gene symbols, whatever the organism studied; row order is not kept.

Column: ijbsv19p1543s2.xlsx-PRIMERS-Primers
Caption: Supplementary table 1  Click here for additional data file
Genes (7): G6PD, GAPDH, HK2, LDHA, PDHA1, PFKP, TKT
